Paper: PMC9267136
Gene lists read by software from the paper's tables and supplementary files (Rummagene). Names were converted to human gene symbols, whatever the organism studied; row order is not kept.

Column: ijms-23-07446.nxml--cDNA_Variant
Genes (8): MSH6, PALB2, ATM, TP53, LZTR1, FH, RAD51C, APC
